Source: Rummagene, which extracts columns of genes from supplementary tables. Genes are given as human symbols even where the study used another organism, and not in the table's order.

Genes (8): STAT5A, INPPL1, DAPP1, CAV1, AHNAK, EGFR, NEDD9, NF1
Column: main.nxml--Gene_names
Caption: Using the list of optimal transitions (**Table 1**)  The list of precursor and product ions, their m/z values, charge and collision energies for the optimized assays. Spectral library and individual heavy isotope labelled peptide injections were carried out to choose optimally performing precursors and product ions for each targetEGFRSTAT5ACAV1DAPP1AHNAKNEDD9NF1INPPL1

Genes (100): PEAK1, MAPK14, STAT3, CALM1, DCBLD2, H4C1, PKP4, MPZL1, PTPN11, SHB, ARHGAP42, HNRNPA1, KRT18, PTK2, ABI2, SHC1, SPATS2L, KIRREL1, MAPK9, ERRFI1, MAPK13, EPB41L2, AP1B1, CILK1, IRS2, EGFR, DDX3X, CTNND1, SPTBN1, TJP2, ERBIN, TAGLN2, SUGP1, MET, SNRNP70, MCM2, ABI1, VCL, PARD3, TNK2, ARHGAP35, VIM, AKR1B1, PRP4K, IL6ST, CDK5, PAPSS2, RIN1, EMD, WASL, MAPK1, TSG101, CDK1, BCAR1, ITSN2, CRKL, MAPK12, UBASH3B, PIK3R2, NEDD9, CFL1, PDLIM5, CLTC, GAB1, MYH9, EPHB4, MAGI1, EPHA2, PRAG1, PTPRA, NSFL1C, VASP, TNS2, PIK3R1, ITGB1, LDHA, PTTG1IP, MAPK3, PKP3, PXN, TNS1, HIPK3, G6PD, TNS3, FLNB, MAPK7, CTTN, AFAP1L2, TLN2, DLG3, CAV1, ACTN1, ANXA1, TYK2, TLN1, LYN, CAVIN1, CBL, PRKAR1A, S100A10
Column: mmc2.xlsx-STY_Sites_pY100_H1975-Gene_names
Caption: Supplementary Table 1: Phosphopeptide identification data from the P-Tyr-100 and P-Tyr-1000 enrichment kits for the digested mouse liver extract (control) and H1975 extracts. The common and unique phosphotyrosine sites obtained from the two enrichment kits are also listed.Supplementary material

Genes (95): H4C1, SNRNP70, DYRK3, ERBIN, ERRFI1, MET, MPZL1, AXL, PGK1, DLG1, PKP4, EPHB4, KIRREL1, MAPK14, RAB10, VCL, PAPSS2, EGFR, ANXA5, PIK3R2, STAT6, MYH9, ANXA1, GAB1, CNN3, CDK5, ARHGAP42, PALLD, TNS2, ASS1, TLN1, CTTN, IRS1, CAV1, PXN, ACOT7, EPB41L2, MAPK12, ADAM9, BCAR3, SHB, MPRIP, ALDOA, ITGB1, MAPK9, ITSN2, MGP, TAGLN2, LDHA, VIM, WDR18, STAT3, CDK1, G6PD, PTK2, ATP1A1, PGM1, NEDD9, KRT18, EPHA2, PRAG1, S100A10, CILK1, TYK2, SRSF3, PTPN11, PTTG1IP, PRP4K, TNS1, HIPK3, IL6ST, SDC4, IQGAP1, LDHB, HNRNPA1, LYN, WASL, CALM1, CRKL, PARD3, AFDN, PSMC1, MAPK1, SHC1, TNK2, DCTN2, PLCG1, ACTN1, RPL15, CAVIN1, ARHGAP35, SERINC5, TLN2, IRS2, BCAR1
Column: mmc2.xlsx-STY_Sites_pY1000_H1975-Gene_names

Paper: PMC5997585
